Gene lists read by software from the paper's tables and supplementary files (Rummagene). Names were converted to human gene symbols, whatever the organism studied; row order is not kept.

Genes (47): NUDT17, GPX7, GAGE12H, SPINT1, MT1X, LIPT2, LGALS7B, MT1E, RIBC2, GLRX, RPS21, C17orf100, GAGE12C, H2AC17, ALDH2, MT1M, BIK, SUSD3, GCNT4, CARD9, TRNP1, CTRL, NUDT18, ADSS1, HAP1, IL1B, COL1A1, FFAR1, KRT17, ZNF789, RAB42, H3C2, SDSL, MT2A, NINJ2, GPRC5D, GAGE12E, PHLDA2, RAB38, ANKRD37, MT1G, CXCL2, EME2, NBDY, TFPI2, NKX2-6, H2AC15
Column: oncotarget-08-89005-s002.docx-0-MIA_PaCa-2_Fig_6A
Caption: expression in MIA PaCa-2 (81 genes) and PANC-1 (103 genes) cells (Figure 6A and **Supplementary Table 2**)

Genes (79): CT45A3, GPR135, TIGD3, PID1, GDPD5, GPR137C, TMEM81, ZSWIM4, BBC3, CEP85L, GPRIN2, H3C6, NPAS1, GPR75, SYNGR3, KCNS3, SOCS1, HCN2, TMEM38A, WNK2, B3GNT6, PRR7, NRROS, DCHS1, ZNF219, SOX18, H3C13, FOXE3, PGAM4, RNF208, ADM2, GIPC3, KDM7A, SCARF2, MBLAC1, RFLNA, MMP25, METTL25, LYPD5, RGCC, A4GALT, MT3, IGSF9, EFNA2, STING1, TBX2, CILP2, GDPGP1, NXPH2, C1orf53, PTPRU, SP6, TRMT13, IRX5, SLC29A4, VXN, PGBD3, TMEM52, OLFML2B, LRRC75B, PAK6, FZD9, MEIOC, KCNF1, ZNF358, KCNG3, UCN2, ZNF703, FAM117A, KCNQ4, DISP2, TIGD5, FCGBP, SLC38A5, FAM131C, SEMA6B, VSTM2L, ZDHHC2, PRRX2
Column: oncotarget-08-89005-s002.docx-0-PANC-1_Fig_6B
Caption: expression in MIA PaCa-2 (81 genes) and PANC-1 (103 genes) cells (Figure 6A and **Supplementary Table 2**)

Genes (83): SLC9A9, TRAP1, PRSS3, SLC7A9, DBH, MUC2, AFAP1, GLDC, SLC12A4, FAM153A, ZBTB16, GPIHBP1, PTPRE, LILRB2, FGF4, COL17A1, MUC17, CDH15, C2CD5, SOX11, MAT1A, KCNK9, HDAC4, SDC1, AGO2, PRKDC, FRG1, EOMES, TNC, PRR21, IL21R, FOXO4, MYOM2, TRIP11, CCND1, PRX, AP2A2, ZNF217, MYBL2, PAX6, RASA4, ADAMTS2, PTEN, MKI67, MUC5B, TERT, PLEC, STAG3, NIPBL, COL23A1, JARID2, NTM, VASH1, LILRB5, SLC39A13, SIRPA, FBXO31, CHMP2B, HNRNPUL1, TRAPPC9, FGF3, PDZD2, DTNBP1, SLC29A4, OPRD1, LAMB1, ZDHHC11, LANCL2, MTR, CAD, RYR2, MUC6, C19orf12, DNAI7, DKK3, PCSK6, MYO18A, PSMA6, ADAMTS17, RP1L1, CSMD1, GSK3A, SMYD3
Column: oncotarget-08-89005-s002.docx-0-Oct4_target_genes_Fig_6c
Caption: expression in MIA PaCa-2 (81 genes) and PANC-1 (103 genes) cells (Figure 6A and **Supplementary Table 2**)

Paper: PMC5687664
